Gene lists read by software from the paper's tables and supplementary files (Rummagene). Names were converted to human gene symbols, whatever the organism studied; row order is not kept.

Genes (409): ACKR1, ACSL3, ADAM10, ADH1A, ADIPOR2, ADM, ADRA1D, AFMID, AGTR1, AIRE, AK3, ALDOA, AP3S2, AP4S1, AP5S1, APBB1IP, APLN, APP, AREG, ARHGAP1, ARHGAP26, ARHGDIB, ARPC3, ARPP19, ASIC2, ATF2, ATG4B, ATG5, ATG9A, ATMIN, ATP6V0E2, AXIN2, AXL, BAD, BAG4, BAK1, BCAN, BCL2, BCL6, BID, BMP3, BMP4, BOD1, BRK1, BST1, BTK, C8G, CACNB3, CACNG8, CALB1, CALCR, CAPN5, CAPN6, CASP2, CASP7, CAV3, CBX3, CCL22, CCND1, CCNE2, CCR1, CD80, CDADC1, CDK5, CDK6, CDK8, CES4A, CHAC1, CHP1, CHST12, CKS2, CLDN18, CLEC4E, COL26A1, COL8A2, COL9A3, COP1, CPLX1, CPLX2, CR2, CREBZF, CRP, CSF1R, CSK, CTRC, CX3CL1, CXADR, CXCL10, CYCS, CYP4F3, DCP1A, DDX17, DEFA4, DFFB, DGAT1, DGKZ, DLL1, DMAC2L, DMTF1, DNAJB4, DNAJC16, DNAJC24, DNAJC28, DNAJC9, DPYSL4, DTD2, DUSP18, DYRK1A, E2F2, E2F3, E2F5, ECE1, EFNB1, EIF4EBP2, EIF4G2, EPHA2, EPHA4, EZH2, F2RL2, F8, FABP1, FANCF, FARP2, FBP1, FBXL19, FBXO32, FCSK, FGD1, FGF14, FGF23, FGF7, FICD, FLOT2, FOSL1, FOXP1, FPR2, GABRA3, GCH1, GDF2, GFRA3, GIPR, GIT1, GJA1, GMDS, GNAO1, GNAQ, GNAS, GNG2, GNG7, GNGT1, GNPNAT1, GPR20, GPR22, GPR37L1, GPR52, GPR88, GPRIN1, GPX3, GRIA4, GRIN2B, GSDMB, H2BW2, H6PD, HCN3, HDAC1, HEXD, HGF, HLA-DQA2, HMGA1, HMGA2, HNF4A, HNRNPA1, HOXA5, HOXB3, HSPB2, HSPB6, HTR2C, ICAM2, IFITM5, IFT140, IGFBP4, IKBKE, IL22RA2, IL6R, INPP5K, INS, IPPK, IRF1, ISY1-RAB43, ITIH3, ITPKA, ITPKC, JAG1, KCNJ8, KIT, KITLG, KLF1, KLF11, KLF4, KLRD1, KPNA2, LAMP1, LCN2, LDAH, LDHA, LEF1, LGR4, LHX5, LIN28A, LIN28B, LPAR2, LPO, LRRC55, LSM12, LSM2, LYST, MAFB, MAP2K1, MAPK13, MAPRE2, MAPT, MATK, MAVS, MCM3, MDM4, MET, MICAL1, MRAS, MRI1, MSMO1, MTA2, MYB, MYCN, MYH13, MYH9, MYL9, NADK, NAGPA, NAMPT, NDRG1, NDST1, NECTIN1, NECTIN2, NEK7, NF2, NLRC3, NMUR1, NODAL, NOS1AP, NOTCH1, NOTCH2, NRGN, NTNG1, NTRK3, NUDT18, NUDT3, NUMBL, NUPR1, ORAI3, P2RX3, P2RX6, P2RY14, PARP10, PCBP1, PDGFRA, PEA15, PEAK1, PER2, PFKFB3, PIP5K1A, PKIA, PLA2G15, PLA2G2F, PLN, PLPP2, PLRG1, PMAIP1, PMM1, PNOC, PNPLA8, PPARG, PPP1CC, PPP1R14D, PPP1R1A, PPP2R3A, PPP2R5A, PREP, PRKCD, PRKCQ, PRKN, PRR5L, PRSS33, PTEN, PTGS2, PTPN4, RAET1L, RAF1, RALGDS, RAMP2, RCAN1, RCVRN, RDH11, RDH14, RECK, RGS17, RGS4, RHOB, RHOJ, RHOQ, RHOU, ROCK1, RPL22, RPS6KA4, RRAGB, RRAGC, RRAS, S100A14, S100A5, S100A7A, S1PR2, S1PR3, SCN2B, SCNN1G, SCP2, SDCBP, SDR9C7, SEMA4B, SEMA4D, SENP5, SEPTIN3, SEPTIN4, SERBP1, SERPINF2, SGPP1, SIRT1, SKA1, SKP2, SLC16A3, SLC17A7, SLC23A3, SLC27A4, SLC29A1, SLC48A1, SLC4A1, SLC6A1, SLC9A2, SLIT2, SMAD1, SMUG1, SNAI1, SNCB, SNRPB2, SNTB2, SPN, SRP19, STAG3, STK4, STMN1, STRBP, STX1A, STYX, SYT1, SYT5, TAF13, TBXA2R, TDRD7, TERF2, TET2, TFRC, TGFB3, TINF2, TK2, TNFRSF10A, TNFRSF13B, TNFRSF13C, TNFSF14, TNNI1, TNS2, TOB1, TP53, TP53INP1, TPD52, TRPC3, TSEN15, TSN, TWIST2, TYRO3, UBE2G1, UBE2R2, UBE2W, UCP3, UGT2B4, ULBP2, UNG, URAD, VAMP2, VAMP8, VASP, VPS37B, VPS4A, VTI1B, WASF1, WNT8A, XBP1, XCL1, XYLT1, YKT6, ZDHHC17, ZDHHC21
Column: PHY2-12-e16016-s002.xlsx-7-Unnamed_5

Genes (1559): AADAC, AAK1, ABCA4, ABCB8, ABCC1, ABCG2, ABHD6, ACADM, ACADSB, ACAT2, ACER3, ACKR4, ACKR5, ACLY, ACOD1, ACP5, ACSF3, ACTB, ACTR3, ACVR1, ACVR1B, ADA, ADAM10, ADAM23, ADAM29, ADAM30, ADAMDEC1, ADAMTS14, ADAMTS8, ADAR, ADARB2, ADCYAP1R1, ADD1, ADGRA1, ADGRD2, ADGRG6, ADGRL4, ADH6, ADHFE1, ADIPOQ, ADORA2B, ADRB1, ADRB2, AFDN, AFMID, AGER, AGPAT1, AGPAT3, AGRN, AGTR2, AGTRAP, AHCYL1, AICDA, AIFM2, AK7, AKAP13, AKAP5, AKAP7, AKT1S1, ALDH16A1, ALDH18A1, ALDH1A3, ALDH3B1, ALOX15B, ALPI, ALPP, AMD1, AMPH, ANAPC11, ANAPC13, ANGPT4, ANGPTL4, ANXA1, ANXA2, AOC1, AP1G1, AP1S1, AP2M1, AP3B2, APLN, APLNR, APOBEC3A, APOBEC3G, APOC2, APOC4, APOE, APOL1, APOL2, APOL6, AQP2, AQP3, AQP5, AQP8, AR, ARF1, ARF3, ARG2, ARHGAP10, ARHGAP12, ARHGAP22, ARHGAP24, ARHGDIA, ARHGEF10L, ARHGEF11, ARHGEF3, ARHGEF38, ARID2, ARID4B, ARPC1A, ARPC5L, ARRB1, ARRB2, AS3MT, ASAH2B, ASCL1, ASIC1, ASPH, ASS1, ATAD5, ATG16L1, ATG2B, ATG3, ATP1A2, ATP1A3, ATP2B2, ATP2B3, ATP6V0E2, ATP6V1C2, ATP6V1G1, ATP6V1G2, ATP6V1H, ATRX, AVPR1B, B2M, BAG1, BAK1, BBC3, BCL2L1, BCL2L11, BDH1, BET1L, BEX2, BHLHA15, BHLHE22, BHLHE40, BHLHE41, BLOC1S1, BLVRB, BMP2, BMX, BOD1, BRCA1, BRCC3, BRD4, BST1, BTG1, C1QB, C1QBP, C1QC, C1S, C5AR1, C5AR2, C8G, CACNB3, CACNB4, CACNG7, CACNG8, CALB2, CALCA, CALHM1, CALR, CAMK2A, CAMK2D, CAMK2G, CAPN1, CAPN11, CAPN3, CAPN5, CAPN7, CARD11, CARM1, CASC3, CASP12, CASP14, CASP3, CASP8, CASP9, CATSPER2, CAV1, CAVIN1, CBX3, CCDC22, CCDC51, CCL1, CCL16, CCL18, CCL22, CCL23, CCL28, CCL5, CCL7, CCN1, CCN4, CCND1, CCNG1, CCNG2, CCR5, CCR7, CD1A, CD200, CD209, CD226, CD247, CD27, CD34, CD3E, CD3G, CD4, CD69, CD74, CD86, CD8A, CD8B, CDADC1, CDC34, CDC42EP2, CDH10, CDH15, CDH16, CDH18, CDH22, CDH3, CDH8, CDHR5, CDIPT, CDK1, CDK15, CDK18, CDK19, CDK6, CDK8, CDKN1A, CDKN1B, CDKN1C, CDKN2B, CDO1, CDS1, CEBPG, CELSR2, CEMIP2, CENPE, CENPO, CENPT, CETN2, CFL1, CFL2, CGN, CHAF1A, CHEK2, CHMP3, CHMP4B, CHN1, CHPF, CHRM1, CHRM2, CHRM3, CHRNA10, CHRNA9, CHRNB2, CHRND, CHST1, CHST14, CHST2, CHST3, CIAO2A, CIAO3, CIP2A, CISH, CITED2, CKM, CKS1B, CLCN3, CLDN11, CLDN14, CLDN16, CLDN18, CLDN2, CLDN9, CLEC7A, CLIP1, CLK3, CLSPN, CLTA, CLU, CMKLR1, CMPK1, CNGA1, CNKSR1, CNMD, CNN1, CNOT8, CNOT9, CNTF, CNTFR, CNTNAP1, COL1A1, COL1A2, COL20A1, COL26A1, COL4A6, COL5A3, COLEC12, COPG1, COQ3, COX10, COX11, COX6B2, COX6C, COX7A2, COX7B, COX8C, COXFA4, CPLX2, CPLX3, CRABP1, CREB3L1, CREB3L2, CREB3L3, CREB5, CREBZF, CREM, CRH, CRHR1, CRIPTO, CRK, CRP, CRY1, CRYAB, CSF1, CSF1R, CSNK1D, CSNK1G1, CSNK2A1, CSNK2B, CTNS, CTRC, CTRL, CTSA, CTSB, CX3CL1, CX3CR1, CXADR, CXCL1, CXCL11, CXCL12, CXCL2, CXCL8, CXCR5, CYB5R3, CYCS, CYGB, CYP1A2, CYP26B1, CYP2C18, CYP2C19, CYP2W1, CYP3A5, CYP4X1, CYSLTR1, DAGLA, DBX1, DCAF6, DCP1A, DCX, DCXR, DDIT3, DDIT4, DDR1, DDX17, DDX6, DEFB129, DEFB132, DES, DFFA, DGAT1, DHFR, DHRS3, DHX16, DHX58, DIABLO, DIAPH1, DIO1, DIRAS3, DLAT, DLG4, DLL1, DMPK, DNAJB12, DNAJB14, DNAJB5, DNAJC2, DNAJC9, DNM3, DNMT3B, DOK1, DOK4, DOLK, DOT1L, DPAGT1, DPH6, DPM1, DPM2, DPYSL2, DPYSL3, DRD5, DSC2, DSE, DSEL, DTX3, DTYMK, DUOX2, DUSP1, DUSP11, DUSP16, DUSP18, DUSP3, DUSP8, DUSP9, DUT, DYNC1LI2, DYNC2LI1, DYNLL2, DYNLRB1, DYRK1A, DYRK3, E2F3, E2F5, EBF1, ECE1, ECHDC1, EDN1, EEF1A2, EEF1AKMT1, EEF1AKMT3, EFNA3, EFNB1, EIF1, EIF1AX, EIF2A, EIF2AK1, EIF2AK3, EIF2B2, EIF3I, EIF3J, EIF3L, EIF4A3, EIF4E, EIF4G3, EIF5A, EIF5A2, ELK1, ELK3, ELOB, ELOVL1, ELOVL2, ELOVL6, ENDOU, ENPP5, ENPP6, ENTPD2, ENTPD7, EOMES, EPAS1, EPHA8, EPHX1, EPHX2, EPM2A, EPO, EPS15, ERBB4, EREG, ERP29, ESR1, ESRP2, ETS1, ETS2, ETV3, ETV4, EXOC8, EXOSC3, EYA1, EYA2, EYA3, F2RL1, F3, F7, FAAH, FABP1, FABP2, FABP7, FBLIM1, FCAMR, FCER1G, FCER2, FCGR1A, FCGR2C, FECH, FEN1, FFAR2, FFAR4, FGD1, FGF1, FGF11, FGF17, FGF23, FGF5, FGFR4, FGFRL1, FGR, FICD, FIS1, FKBP1A, FLAD1, FLOT1, FLT3LG, FMO3, FNBP1, FOS, FOSB, FOSL1, FOSL2, FOXA3, FOXC1, FOXO4, FOXP3, FPGS, FPR1, FRZB, FSCN1, FSCN3, FSHB, FSHR, FTCD, FZD10, FZD4, FZD8, FZR1, GABARAPL2, GABRA1, GABRA2, GABRG1, GABRG2, GABRR1, GADD45A, GADD45B, GALM, GALNS, GALR2, GAPDH, GAS2, GATA4, GATA6, GATAD2B, GBA1, GBP2, GBX2, GCAT, GCK, GDA, GDE1, GDF2, GDNF, GFI1, GFUS, GGCT, GGT6, GGT7, GIT1, GIT2, GJA1, GJA4, GJB3, GJB6, GJB7, GJC3, GLB1, GLIS2, GLMP, GLRX, GLS, GMPPA, GNA12, GNA13, GNAI2, GNAO1, GNAT1, GNAZ, GNB3, GNG12, GNG2, GNG3, GNG7, GNGT1, GNGT2, GNPDA2, GNS, GP6, GPBAR1, GPD2, GPR108, GPR132, GPR137, GPR137C, GPR139, GPR146, GPR150, GPR153, GPR156, GPR15LG, GPR161, GPR17, GPR173, GPR176, GPR179, GPR180, GPR20, GPR3, GPR34, GPR35, GPR45, GPR55, GPRC5C, GPX1, GPX3, GRAP2, GRB2, GRB7, GREM1, GRIA4, GRIK2, GRIK3, GRIK5, GRIN2B, GRIN2D, GRIN3A, GRM8, GSDMB, GSK3A, GSS, GUCA1B, GYS1, GZMB, H1-10, H2BC12, H2BW2, HADHA, HADHB, HAND2, HAP1, HAVCR1, HAVCR2, HBD, HBP1, HCN2, HCST, HDAC3, HES1, HES7, HIF3A, HIPK2, HLA-C, HLA-DOA, HLA-DPA1, HLA-DQB1, HLA-F, HMGA1, HMGB1, HMGCS1, HNMT, HNRNPA1, HOMER1, HOMER3, HOXA1, HOXA3, HOXA5, HOXB1, HOXB3, HOXB4, HOXB5, HOXD10, HOXD4, HPGDS, HPR, HPRT1, HPX, HRG, HRH1, HS3ST1, HS3ST4, HS3ST5, HS6ST1, HS6ST3, HSD17B3, HSF1, HSPA14, HSPA8, HSPB6, HSPB7, HSPG2, HTR1A, HTR2B, HTR7, IARS1, ICOS, ID1, ID4, IDH2, IFI6, IFITM10, IFITM2, IFNAR1, IFNLR1, IGF1, IGF1R, IGF2, IGF2BP1, IGFBP1, IGFBP4, IGFBP5, IKBKB, IL10RA, IL10RB, IL11RA, IL12RB1, IL17A, IL17C, IL1B, IL25, IL2RB, IL2RG, IL33, IL36RN, IL37, IL38, IL6ST, IL7, IMPDH1, INHA, INHBA, INHBB, INHBC, INMT, INS, INSIG1, IP6K3, IQGAP3, IRF1, IRF2, IRF4, ISCU, ISL1, ISYNA1, ITGA1, ITGA5, ITGAX, ITGB8, ITLN1, ITPK1, IVD, JAM3, JARID2, JMJD6, KARS1, KCNA4, KCNB1, KCNJ1, KCNJ10, KCNJ15, KCNJ6, KCNJ9, KCNMA1, KCNMB1, KCNT2, KDELR2, KDELR3, KDM6B, KDR, KIT, KLF1, KLF2, KLF3, KLK10, KLK12, KLK15, KLK4, KLK5, KLK7, KLK9, KLKB1, KLRD1, KPNA4, KPNB1, KRAS, KRT1, KRT20, KRT23, KRT24, KRT26, KRT31, KRT33B, KRT35, KRT71, KRT76, KRT78, KRT79, KRT82, KRT84, KRT85, KSR1, L1CAM, LACC1, LAIR1, LALBA, LAMTOR1, LAMTOR3, LAT2, LBR, LCK, LCLAT1, LCN1, LCN15, LCN2, LDAH, LDHAL6B, LDLR, LEF1, LEFTY2, LHX5, LIAS, LIF, LILRA6, LIMK1, LIMS1, LIPT1, LPGAT1, LPIN2, LPIN3, LRP8, LRRC38, LRRK2, LRRTM2, LTA, LTB4R, LYVE1, M6PR, MAD2L1, MAF, MAFB, MAFF, MAFG, MAFK, MAML1, MAP1B, MAP1LC3B, MAP3K13, MAP3K21, MAP3K8, MAP3K9, MAP4K4, MAPK1, MAPK13, MAPK4, MARK2, MAT1A, MAVS, MBD1, MBD2, MBD3, MC2R, MDK, MDM4, MECP2, MEF2D, MEFV, MEIS1, MEIS2, MET, MEX3B, MFN2, MGST1, MINK1, MIP, MIS12, MKNK2, MLNR, MMP1, MMP14, MMP17, MMP19, MNAT1, MOG, MPL, MPPED2, MPZ, MRM2, MSN, MSR1, MT-ND4L, MT1X, MT2A, MTCL1, MTM1, MTMR6, MTMR9, MTNR1B, MUC1, MXD1, MXD3, MYBBP1A, MYC, MYD88, MYL12A, MYL12B, MYL9, MYLIP, MYO18A, MYO1E, MYO5A, MYO5C, MYOD1, NAIP, NAP1L4, NAPA, NARS1, NCR1, NCR2, NDEL1, NDP, NDUFA1, NDUFA10, NDUFA11, NDUFAB1, NDUFB10, NECTIN1, NECTIN2, NECTIN3, NEFH, NEIL2, NEK7, NEUROD1, NEUROG1, NF2, NFE2L2, NFIA, NFIB, NFIC, NFIL3, NFIX, NFKB2, NFKBIA, NFKBID, NGFR, NHLH2, NKX3-1, NKX6-1, NLGN4X, NLRP14, NME1, NME4, NMNAT1, NMNAT2, NODAL, NOS1, NOX4, NPFFR1, NPM2, NPM3, NPY2R, NR0B2, NR1D1, NR1I3, NR2C2, NRBF2, NRG1, NRGN, NSL1, NT5C2, NTF3, NTF4, NTN5, NTRK2, NTRK3, NTSR1, NUDT18, NUDT4, NUDT9, NUP153, NUP205, NUP42, NUP54, NUPR1, OLIG2, OPN3, OPN5, ORAI1, ORAI2, ORC3, OTX1, OXT, P2RX1, P2RX2, P2RX3, P2RX4, P2RX6, P2RX7, P2RY1, P2RY11, P2RY4, P2RY8, PACSIN1, PAEP, PAG1, PAIP1, PAIP2, PAK5, PALB2, PALD1, PALM2AKAP2, PARD6B, PARP11, PARVA, PAX2, PAX5, PCBD1, PCBD2, PCBP2, PCYT1B, PDCD1, PDE1B, PDE4A, PDE5A, PDE6G, PDGFA, PDIA6, PDK2, PDK4, PDXP, PDYN, PEA15, PEBP1, PELI3, PENK, PER2, PF4, PFKFB3, PFN1, PGAM5, PGF, PHF19, PHKG1, PHOSPHO1, PIAS3, PIK3CB, PIK3CG, PIK3R1, PIK3R5, PIK3R6, PIM1, PIN1, PINX1, PIP4K2B, PIP4P1, PIP4P2, PLA1A, PLA2G15, PLA2G2A, PLA2G2C, PLA2G2D, PLA2G2F, PLA2G7, PLBD2, PLCH2, PLCL1, PLCL2, PLEKHA2, PLN, PLP1, PLPP1, PLPP7, PLPPR2, PMAIP1, PMEPA1, PMP2, PMVK, PNCK, PNOC, PNP, POLE3, POLR1E, POLR2C, POLR2K, POMC, POU2F1, POU2F2, PPARG, PPARGC1B, PPAT, PPID, PPM1E, PPM1F, PPP1CC, PPP1R10, PPP1R12C, PPP1R14B, PPP1R1B, PPP1R1C, PPP2R1A, PPP2R2A, PPP2R2D, PPP2R5B, PPP3R1, PPP4C, PPP4R1, PRDX2, PRG2, PRIM1, PRKAA2, PRKACA, PRKACB, PRKAG1, PRKAR1B, PRKCA, PRKCB, PRKG2, PRLHR, PRLR, PROK1, PRPF18, PRPF38A, PRSS33, PRUNE1, PSAP, PSENEN, PSMA1, PSMD10, PSMF1, PTAFR, PTBP1, PTCH1, PTEN, PTGES3, PTGIS, PTH, PTHLH, PTK7, PTPN12, PTPN18, PTPN21, PTPRH, PTPRK, PTPRM, PTPRR, PTPRZ1, PTS, PVR, PXN, PXYLP1, PYGM, PYY, QKI, RAB11FIP2, RAB11FIP3, RAB2A, RAB35, RAB3A, RAB7A, RAB9B, RABIF, RALBP1, RAMP2, RAP1B, RAPGEF1, RASA1, RB1CC1, RBBP8, RBFOX2, RBL2, RBP2, RBP7, RBX1, RDX, RELA, RGN, RGS1, RGS11, RGS16, RGS19, RGS2, RGS4, RHO, RHOA, RHOG, RHOQ, RHOT1, RHOV, RIGI, RING1, RLBP1, RNASE2, RNASE3, RNF168, RNF4, RORB, RPA4, RPE, RPL18, RPL23A, RPL29, RPL34, RPL37, RPL7L1, RPLP0, RPS11, RPS15A, RPS16, RPS2, RPS20, RPS27, RPS6KA5, RRAGD, RRAS, RRH, RRM2, RUNX3, RUVBL2, RXFP4, S100A10, S100A3, S100A7, S100A7A, S100B, S100G, S100Z, S1PR1, SALL4, SAMTOR, SAP130, SASS6, SCARA3, SCD5, SCN2B, SCN4B, SCN7A, SCN8A, SCP2, SDHD, SEC61A1, SEC61B, SELENOI, SELPLG, SEMA4C, SEMA4G, SEMA6A, SEPHS1, SEPTIN10, SEPTIN11, SEPTIN14, SEPTIN3, SEPTIN4, SEPTIN6, SEPTIN9, SERPINA4, SERPINA6, SERPINA7, SERPINA9, SESN2, SET, SF3B3, SFN, SFRP1, SGCD, SH2B1, SH3GL1, SH3GL3, SHARPIN, SHC3, SIGMAR1, SIRPA, SIRT2, SIRT3, SIRT5, SIRT6, SIX2, SIX3, SKA1, SKA2, SKAP1, SKI, SKIL, SKP2, SLC10A1, SLC10A2, SLC22A6, SLC25A42, SLC25A6, SLC27A5, SLC29A4, SLC36A1, SLC37A4, SLC46A1, SLC4A5, SLC6A1, SLC6A3, SLC7A1, SLC8A2, SLCO1A2, SLIT3, SMAD2, SMAD6, SMARCA4, SMARCA5, SMARCD1, SMARCD2, SMC3, SMO, SMUG1, SNAI1, SNAI2, SNAP25, SNCB, SNCG, SNRNP27, SNRNP70, SNTA1, SNUPN, SNW1, SNX10, SNX9, SOCS3, SOCS5, SOCS7, SOD2, SOD3, SORBS1, SORBS3, SORD, SOS2, SOST, SOX12, SOX13, SOX15, SOX21, SOX3, SOX9, SP100, SPAM1, SPC24, SPCS2, SPHK2, SPI1, SPN, SPRED1, SPTB, SPTBN1, SPTSSA, SPTSSB, SQLE, SRF, SRGAP1, SRR, SSH1, SSR1, SST, SSTR3, ST13, STAG2, STAT1, STAT5A, STIM1, STIM2, STK38, STK4, STMN3, STUB1, STX1B, STYX, SUCLG2, SUCNR1, SUFU, SULT1C4, SUMO1, SUV39H1, SYN1, SYNGAP1, SYNJ2, SYT2, SYT4, SYT5, SYT7, SYT9, TAAR5, TAC1, TAF10, TAF1B, TAF7L, TAS1R3, TAS2R1, TAS2R14, TASOR, TAT, TBX5, TCF12, TCF15, TCF23, TCF7, TDO2, TDP2, TEAD2, TEC, TERF1, TERT, TET3, TFAM, TFAP2E, TFB1M, TFDP1, TFE3, TFPI, TFRC, TGFA, TGFBR2, TGFBR3, TGM2, TGM7, THBD, THBS1, THEM4, THRA, THRSP, THY1, TIE1, TIMM23B, TIMP3, TINF2, TIPARP, TLN1, TLR4, TM7SF2, TMPRSS11B, TMPRSS4, TNF, TNFRSF13B, TNFRSF13C, TNFRSF9, TNFSF10, TNFSF12, TNFSF13B, TNFSF14, TNFSF15, TNFSF8, TNNI1, TNS1, TOMM34, TOMM40L, TP53AIP1, TP53BP1, TP53BP2, TP73, TPK1, TPM2, TPTE, TRAT1, TREX1, TRIM28, TRIM29, TRIM63, TRPC3, TRPV6, TSC1, TSC22D3, TSEN34, TSPAN4, TSPAN7, TTF1, TTN, TUBA1A, TUBB4A, TUT4, TUT7, TWIST2, TXNDC2, TXNL4A, TXNRD1, TYR, TYRO3, UAP1, UBC, UBE2C, UBE2D2, UBE2E2, UBE2G2, UBE2L3, UBE2L6, UBE2N, UBE2V1, UBE2W, UBE2Z, UBE3A, UBTF, UCK2, UCN, ULBP1, UNC13A, UPB1, UPP2, UQCR11, UQCRH, UQCRQ, URAD, UROC1, USO1, USP1, USP13, USP27X, USP48, USP8, UVRAG, VAMP2, VANGL1, VAV2, VDAC2, VDR, VEGFA, VEGFB, VHL, VIM, VPS25, VPS28, VPS37A, VPS37B, VRK2, VSTM1, VTI1A, WARS1, WDR35, WNT2B, WNT5B, WNT7A, WNT7B, XCR1, YWHAH, ZBTB12, ZBTB16, ZFP36, ZFYVE9, ZNF217, ZNF354A, ZNF875, ZWINT
Column: PHY2-12-e16016-s002.xlsx-8-Unnamed_5

Paper: PMC11065700 (part 3 of 3)
